Source: Rummagene, which extracts columns of genes from supplementary tables. Genes are given as human symbols even where the study used another organism, and not in the table's order.

Genes (27): ASF1B, ASPM, BIRC5, BUB1, CDC20, CDCA3, CDCA8, CDKN3, CENPF, CENPM, CEP55, DLGAP5, DTL, FOXM1, KIF11, MCM10, NUSAP1, PBK, PCLAF, PLK1, PRC1, PTTG1, RAD51, RAD54L, RRM2, TK1, TOP2A
Column: 12885_2018_4049_MOESM5_ESM.xlsx-Sheet1-Unnamed_2
Caption: none of them show a negative correlation with TSS 200 nc886 methylation (Additional file **5**)  Correlation of the expression of PrCa cell-cycle progression gene signature (CCP) and nc886 TSS200 methylation level in TCGA-PRAD tumor samples. (XLSX 10 kb)

Genes (37): ADM, ADRB2, AEN, ANLN, CBX3, CCN2, CDKN1A, CDKN2C, CEBPD, CXCL10, DUSP1, EDN1, FOS, FOSB, FOSL1, GADD45A, GADD45B, GADD45G, HES1, ID2, IER3, IFIT2, IFNB1, IRF1, KLF2, KLF6, MAFB, MX1, MYC, NABP1, NFKBIA, PPP1R15A, RAC1, RHOB, SGK1, TNFAIP3, VGLL2
Column: 12885_2018_4049_MOESM4_ESM.xlsx-Sheet1-Unnamed_0
Caption: the predicted association between nc886 and these gene signatures in prostate samples (Additional file **4**)  Correlation of the differentially expressed genes identified in a knock down of nc886 in esophageal, gastric and thyroid cell lines and nc886 TSS200 methylation level in TCGA-PRAD tumor samples. (XLSX 11 kb)

Paper: PMC5797390
